Paper: PMC11540828
Gene lists read by software from the paper's tables and supplementary files (Rummagene). Names were converted to human gene symbols, whatever the organism studied; row order is not kept.

Column: ftox-06-1465704.nxml-TABLE_1-Hub_gene
Genes (7): VWA1, HPN, OAS1, TIPIN, LGI3, ZC3H18, SPRR3
